Paper: PMC7675404
Source: Rummagene, which extracts columns of genes from supplementary tables. Genes are given as human symbols even where the study used another organism, and not in the table's order.

Column: BCP-87-1839-s001.docx-1-Gene
Genes (44): ACE, ADRA1A, ADRA1B, ADRA1D, ADRA2A, ADRB1, ADRB2, ADRB3, AGTR1, CA1, CACNA1C, CACNA1D, CACNA1G, CACNA1H, CACNA1I, CACNA2D1, CACNA2D2, CACNB1, CACNB2, CACNB3, EDNRA, GABRA2, GABRA5, GABRA6, GABRB2, GABRB3, GABRG1, GABRG3, KCNH2, KCNJ1, KCNJ11, NHLRC2, NISCH, NPR1, NR3C2, PDE5A, PTGIR, REN, SCNN1B, SCNN1D, SLC12A1, SLC12A2, SLC12A5, TH
